Source: Rummagene, which extracts columns of genes from supplementary tables. Genes are given as human symbols even where the study used another organism, and not in the table's order.

Genes (14): AKT1, ALB, CASP3, CTNNB1, EGFR, HIF1A, IL1B, IL6, JUN, MMP9, MYC, PTGS2, TNF, TP53
Column: medi-102-e35581.nxml--Target
Caption: 14-degree values were selected as the core target proteins in the PPI network (Table **3**)  the core target proteins of YGY in the treatment of ONFHALBAKT1TNFIL6TP53IL1BCASP3JUNMMP9EGFRPTGS2HIF1ACTNNB1MYC

Paper: PMC10615424
